Paper: PMC8115635
Gene lists read by software from the paper's tables and supplementary files (Rummagene). Names were converted to human gene symbols, whatever the organism studied; row order is not kept.

Column: 41431_2020_Article_767.nxml--Gene
Caption: [8]. After examining 58 ALS-associated genes in our patient and control cohort, we identified **3**  Rare non-synonymous single-nucleotide variants and indels found in Maltese ALS patientsGeneALS2ATXN2C21orf2CAPN14DAODCTN1DDX20DNAJC7ERBB4EWSR1GLE1KIF5AMOBPNEFHNEK1SARM1SCFD1SETXSPG11TNIP1
Genes (57): ALS2, ANG, ANXA11, ATXN2, C9orf72, CAPN14, CCNF, CHCHD10, CHMP2B, CYLD, DAO, DCTN1, DDX20, DNAJC7, ELP3, ERBB4, EWSR1, FIG4, FUS, GGNBP2, GLE1, GLT8D1, GPX3, GRN, HNRNPA1, HNRNPA2B1, KIF5A, MAPT, MATR3, MOBP, NEFH, NEK1, NIPA1, OPTN, PFN1, PRPH, SARM1, SCFD1, SETX, SIGMAR1, SMN1, SMN2, SOD1, SPAST, SPG11, SQSTM1, SS18L1, TAF15, TARDBP, TBK1, TIA1, TNIP1, TUBA4A, UBQLN2, UNC13A, VAPB, VCP

Column: 41431_2020_Article_767.nxml--Unnamed_0
Genes (20): ALS2, ATXN2, CAPN14, CFAP410, DAO, DCTN1, DDX20, DNAJC7, ERBB4, EWSR1, GLE1, KIF5A, MOBP, NEFH, NEK1, SARM1, SCFD1, SETX, SPG11, TNIP1
